Paper: PMC11827476
Source: Rummagene, which extracts columns of genes from supplementary tables. Genes are given as human symbols even where the study used another organism, and not in the table's order.

Column: 12575_2025_268_MOESM2_ESM.xls-Sheet1-Unnamed_1
Genes (451): ABCB1, ABCB11, ABCB4, ABCC1, ABCC2, ABCC3, ABCC4, ABCG2, ABO, ACACA, ACHE, ACOT13, ACP3, ACTB, ADH1B, ADH1C, ADRA1A, ADRA1B, ADRA1D, ADRA2A, ADRA2B, ADRA2C, ADRB1, ADRB2, AHR, AHSA1, AKR1C1, AKR1C2, AKR1C3, AKR1D1, AKT1, ALB, ALDH2, ALOX15, ALOX5, ANXA1, APP, AR, ATP5F1A, ATP5F1B, ATP5F1C, BAX, BCHE, BCL2, BCL2L1, BIRC5, CA1, CA12, CA14, CA2, CA3, CA4, CA5A, CA5B, CA6, CA7, CA9, CALY, CASP3, CASP8, CASP9, CAV1, CBR1, CCL2, CCNA2, CCNB1, CCND1, CD40LG, CDK1, CDK12, CDK2, CDK6, CDKN1A, CEBPB, CES1, CHEK1, CHEK2, CHRM1, CHRM2, CHRM3, CHRM4, CHRM5, CHRNA2, CHRNA3, CHRNA4, CHRNA7, CHRNB2, CHRNB4, CHUK, CLDN4, CLEC14A, CLEC4E, COL1A1, COL3A1, COMT, COX4I1, COX5A, COX5B, COX6A2, COX6B1, COX6C, COX7A1, COX7B, COX7C, COX8A, CRABP2, CRP, CRYZ, CSNK2A1, CSNK2B, CTRB1, CTSB, CTSD, CXCL10, CXCL11, CXCL2, CXCL8, CYBA, CYBB, CYP11A1, CYP11B1, CYP11B2, CYP17A1, CYP19A1, CYP1A1, CYP1A2, CYP1B1, CYP24A1, CYP27A1, CYP27B1, CYP2A13, CYP2A6, CYP2B6, CYP2C19, CYP2C8, CYP2C9, CYP2D6, CYP2E1, CYP2J2, CYP2R1, CYP3A4, CYP3A43, CYP3A5, CYP3A7, CYP4A11, CYP4B1, DAO, DBI, DCAF5, DIO1, DPP4, DRD1, DRD2, DRD3, DRD4, DUOX2, E2F1, E2F2, EDNRA, EGF, EGFR, EIF3F, EIF6, ELK1, ERBB2, ERBB3, ESR1, ESR2, ESRRA, ESRRB, ESRRG, F10, F2, F3, F7, FAAH, FABP1, FABP6, FECH, FOS, GABRA1, GABRA2, GABRA3, GABRA4, GABRA5, GABRA6, GABRB1, GABRB2, GABRB3, GABRD, GABRE, GABRG1, GABRG2, GABRG3, GABRP, GABRQ, GAPDHS, GC, GJA1, GPER1, GRIN1, GRIN2A, GRIN2B, GRIN2C, GRIN2D, GRIN3A, GRIN3B, GSK3B, GSTA1, GSTA2, GSTM1, GSTM2, GSTP1, HAS2, HCAR2, HCAR3, HCK, HERC5, HIBCH, HIF1A, HK2, HMGCR, HMOX1, HOXA10, HSD11B1, HSD11B2, HSD17B1, HSD17B11, HSD3B1, HSD3B2, HSF1, HSP90AA1, HSPA2, HSPA5, HSPB1, HTR1A, HTR1B, HTR1D, HTR2A, HTR2B, HTR2C, HTR3A, HTR7, ICAM1, IFNG, IGF2, IGFBP3, IKBKB, IL10, IL1A, IL1B, IL2, IL6, INS, INSR, IRF1, ITGA5, ITGAL, ITGB2, ITGB3, JAK1, KANSL3, KCNH2, KHSRP, LCN2, LSS, MAOA, MAOB, MAP2, MAPK1, MAPK14, MED1, METAP2, MIF, MMP1, MMP2, MMP3, MMP9, MPO, MT-CO1, MT-CO2, MTNR1A, MTNR1B, MTTP, MYC, NCF1, NCF2, NCF4, NCOA1, NCOA2, NFE2L2, NFKB1, NFKB2, NFKBIA, NKX3-1, NNMT, NOS2, NOS3, NPEPPS, NQO1, NQO2, NR0B1, NR1H4, NR1I2, NR1I3, NR3C1, NR3C2, ODC1, OPRD1, OPRK1, OPRM1, PARP1, PCOLCE, PDE10A, PDE3A, PDE4B, PGR, PGRMC1, PI4K2B, PIK3CG, PIM1, PKIA, PLA2G1B, PLAT, PLAU, PON1, POR, PPARA, PPARD, PPARG, PRDX5, PRKAA1, PRKAA2, PRKAB1, PRKAB2, PRKACA, PRKAG1, PRKAG2, PRKCA, PRKCB, PRLR, PRSS1, PSMD3, PTEN, PTGER3, PTGS1, PTGS2, PTK2B, PTPN1, QPRT, RAB9A, RAC1, RAC2, RAF1, RASA1, RASGRF1, RASSF1, RB1, RELA, RHO, RIDA, RNASE1, RORA, RPS6KA3, RUNX1T1, RUNX2, RUVBL2, RXRA, SCN5A, SELE, SERPINA6, SERPINE1, SF3B3, SHBG, SI, SIGMAR1, SLC10A1, SLC10A2, SLC10A6, SLC15A1, SLC16A1, SLC16A3, SLC16A7, SLC19A2, SLC22A1, SLC22A10, SLC22A11, SLC22A2, SLC22A3, SLC22A4, SLC22A5, SLC22A6, SLC22A7, SLC22A8, SLC2A1, SLC2A4, SLC6A2, SLC6A3, SLC6A4, SLCO1A2, SLCO1B1, SLCO1B3, SLCO2B1, SNCA, SOAT1, SOAT2, SOD1, SPP1, SQLE, SRD5A1, SRD5A2, SRD5A3, STAT1, STK17B, STMN4, SULT2A1, SULT2B1, SYK, TGFB1, THBD, TNF, TOP1, TOP2A, TOP2B, TP53, TPI1, TPK1, TRPA1, TRPM8, TRPV3, TTR, TUBA1A, TUBA1B, TUBA1C, TUBB, TUBB1, TUBB2B, UBA1, UGT1A1, UGT1A3, UGT1A4, UGT2B7, UGT3A1, VCAM1, VDR, VEGFA, VKORC1, XDH, XIAP, YARS1, YWHAE

Column: 12575_2025_268_MOESM3_ESM.xls-Sheet1-UC-related_targets
Genes (770): ABCA1, ABCB1, ABCC2, ABI3, ABL2, ABLIM1, ACVR1, ADAM33, AEBP2, AGO1, AIP, AMBP, AMOTL2, ANKZF1, ANTKMT, ANXA3, ANXA7, APEX1, APOH, APPBP2, APPL1, AR, ARFIP2, ARIH2, ARL3, ARRB1, ARRB2, ARRDC3, ASH1L, ASH2L, ASXL1, ATF3, ATM, ATR, BAG1, BAG2, BATF2, BATF3, BBC3, BCAS3, BCCIP, BCKDK, BCL10, BCL2, BCL2L1, BCL3, BCR, BHLHE40, BICD1, BIRC2, BLK, BLM, BLZF1, BMP1, BMPR1B, BMX, BNIP3, BNIP3L, BRCA1, BRCA2, BRD2, BRD4, BRD7, BRINP1, BRWD1, BTBD2, BTK, BTRC, C1D, C1QB, CA8, CALCOCO2, CAPN1, CAPNS1, CARD9, CASK, CASP1, CASP10, CASP4, CASP6, CASP8, CATSPERT, CBL, CCAR2, CCDC106, CCDC85B, CCDC87, CCHCR1, CCL11, CCL18, CCL5, CCNA2, CCND1, CCT5, CD4, CD7, CDC37, CDC42, CDCA7L, CDH13, CDK1, CDK2, CDK2AP2, CDK4, CDK6, CDKN1A, CDKN1B, CDKN2A, CDKN2C, CEACAM1, CEACAM8, CEBPZ, CEP120, CEP57L1, CEP70, CFLAR, CHD3, CHEK1, CHEK2, CHRD, CHTF18, CHUK, CLEC7A, CLIC1, CNDP2, CNNM3, COL2A1, COMMD1, COP1, COPB2, COPS5, CORO1A, COX17, CREBBP, CRK, CRMP1, CRYAB, CSNK2A1, CSNK2B, CTNNB1, CTSL, CUL1, CUL7, CUL9, CWF19L2, CXCL1, CXCL8, CXCR4, CXXC5, CYLD, DAP3, DAXX, DAZAP2, DDB1, DDC, DDIT3, DDX24, DDX5, DEFB4A, DEFB4B, DNMT1, DNMT3B, DOK2, DOK3, DPH2, DROSHA, DTNA, DUSP23, DVL2, E2F1, EAF2, EBI3, ECH1, EED, EEF1A1, EEF1D, EGFR, EGR1, EHMT1, EIF2S2, EIF4E2, ELAVL1, EP300, EPN3, ERBB2, ERBIN, ERH, ESR1, EZH2, EZR, F2, F2R, FADD, FAM117B, FAM124B, FAM161A, FAM3A, FAM50B, FAS, FASLG, FBXO4, FBXW11, FCAMR, FCGR2A, FCGR3B, FCHSD2, FGR, FHL1, FHL3, FKBP11, FKBP5, FN1, FOS, FOXO1, FOXO3, FXYD6, FYN, GADD45A, GADD45GIP1, GALNT2, GCC1, GFAP, GIT2, GLO1, GLUL, GNL3, GOLGA2, GOPC, GPX2, GRB2, GSK3B, GSTCD, GSTM4, GTF2E1, GTF2H1, GUCY1A1, HAVCR2, HCLS1, HDAC1, HESX1, HEYL, HIF1A, HIF1AN, HINFP, HIPK2, HIVEP1, HLA-A, HLA-DQA1, HMBOX1, HMGB1, HNRNPK, HNRNPM, HNRNPUL1, HOXC11, HPD, HSP90AA1, HSP90AB1, HSPA8, HSPA9, HSPB1, HSPD1, HTT, ID1, ID3, IFI16, IFNB1, IHO1, IKBKB, IKBKE, IKBKG, IL10, IL10RA, IL10RB, IL12A, IL12B, IL12RB1, IL12RB2, IL13, IL13RA1, IL13RA2, IL17A, IL17F, IL17RA, IL17RC, IL18, IL18R1, IL18RAP, IL1R1, IL1RN, IL22, IL22RA1, IL22RA2, IL23A, IL23R, IL2RA, IL2RG, IL33, IL33R, IL4, IL4R, IL6, IL6R, IL6ST, ING4, INO80E, IQCE, IRAK1, IRF1, IRF3, IRF4, IRF8, IRS2, ISL1, ITGAV, ITGB1, ITGB3, ITGB6, ITSN2, JAGN1, JAK1, JAK2, JARID2, JUN, KANSL2, KAT2B, KAT5, KCTD9, KDM1A, KDM2A, KEAP1, KIAA0408, KIF9, KLF15, KLK7, KLK9, KPNA2, KRT18, KRT19, KRT31, KRT40, KRT8, KRTAP10-1, KRTAP10-3, KRTAP10-5, KRTAP10-7, KSR1, KTN1, LAMA4, LAMB2, LAPTM5, LASP1, LCK, LENG1, LMO1, LMO2, LPL, LRRCC1, LZTR1, LZTS2, MAD2L1BP, MAGEA2, MAGEA2B, MAGEB18, MALT1, MAP1LC3B, MAP2K1, MAP2K2, MAP3K1, MAP3K13, MAP3K14, MAP3K7, MAP3K8, MAPK1, MAPK10, MAPK14, MAPK8, MAPK9, MAPKAP1, MAPKAPK2, MAVS, MBD1, MCM10, MCM7, MDFI, MDM2, MDM4, MED1, MED19, MED7, MEOX2, MFAP1, MLKL, MNDA, MOB4, MORC4, MPHOSPH6, MPRIP, MPZL1, MRPL28, MRPS31, MRTFB, MTOR, MUC1, MUC5AC, MYD88, MYO5C, MYOD1, NACAD, NCK1, NCK2, NCOA1, NCOR2, NDUFA13, NECAB2, NEDD4L, NEDD9, NFKB1, NFKB2, NFKBIA, NFKBIB, NFKBIE, NFKBIZ, NFYB, NIF3L1, NINJ2, NOD2, NOS2, NPM1, NR0B2, NR4A1, NUCLEOLIN, NUDT21, NUFIP2, NXT2, OCLN, OGDHL, OGT, ORC4, OSBPL10, PA2G4, PAFAH1B2, PAFAH1B3, PAK5, PAQR7, PARP1, PBK, PBX2, PCBD1, PCBD2, PCDHA4, PEX19, PHB1, PHC2, PIAS1, PIAS2, PIAS3, PIAS4, PIK3R1, PIK3R2, PIK3R3, PIN1, PINK1, PKM, PLCG2, PLK1, PLK3, PML, PNMA5, PNP, POLR1B, POLR2B, POLR2C, POLR2D, POLR2E, POLR3A, POM121, POT1, PPA1, PPARD, PPARG, PPP1CA, PPP1R13L, PPP1R18, PPP2CA, PPP2R2A, PPP2R5C, PRKAB2, PRKACA, PRKCI, PRKCQ, PRKCZ, PRKDC, PROCR, PSMD11, PSTPIP1, PTK2, PTPN1, PTPN12, PTPN13, PTPN22, PTPRB, PTPRC, PTPRG, PTPRJ, PTPRO, PTPRZ1, PTTG1IP, RAB4A, RABEP1, RABGAP1, RAC1, RAD51, RAF1, RANBP9, RAP1B, RB1, RB1CC1, RBBP4, RBBP5, RBBP8, RBCK1, RBP1, RCC1, RCHY1, RCN3, REL, RELA, RELB, RFX6, RGS14, RIGI, RIMBP3, RIOK2, RIPK1, RIPK2, RIPK3, RLIM, RNASE1, RNF11, RNF31, RNF4, RPA1, RPA2, RPL11, RPL13, RPL23, RPS10, RPS19BP1, RPS3, RPS6KA1, RPS9, RRM2B, RTP5, RUVBL2, S100A12, S100A4, S100A8, SASH3, SAT1, SCAF11, SCAMP1, SELENBP1, SENP2, SERPINA3, SERPINB9, SETD6, SETD7, SFN, SH2D1B, SH2D2A, SH3BP2, SH3GL2, SHARPIN, SIAH1, SIAH2, SIRT1, SIRT2, SIRT3, SKP1, SMAD2, SMAD3, SMAD4, SMAD7, SMARCC1, SMIM3, SMN1, SMN2, SMURF1, SMURF2, SMYD2, SNAI1, SNRNP70, SNRPN, SNURF, SNW1, SNX9, SOCS6, SORBS2, SORD, SOX13, SOX5, SOX7, SP1, SPOP, SPPL2A, SPRY1, SRC, SREBF1, SRI, SRRT, SS18L1, SSX2IP, ST7, STAT1, STAT2, STAT3, STAT4, STAT6, STING1, STK16, STUB1, STX11, STX5, SUGT1, SULT1E1, SULT2A1, SUMO1, SUMO4, SUPT20H, SUPT5H, SUZ12, SYK, SYNE4, TAB1, TAB2, TAF1, TAF7, TAF9, TANK, TARBP2, TASOR2, TAX1BP1, TBC1D4, TBK1, TCAP, TCEANC, TCF4, TCL1A, TDG, TERF2IP, TET2, TFAP2C, TFIP11, TGFBR1, THAP8, TK1, TLE5, TLR9, TM4SF19, TMEM79, TMPRSS4, TMSB4X, TNF, TNFAIP1, TNFAIP2, TNFAIP3, TNFRSF10A, TNFRSF10B, TNFRSF14, TNFRSF1A, TNFRSF1B, TNFRSF6B, TNFSF10, TNFSF14, TNFSF15, TNIP1, TNIP2, TNIP3, TOPORS, TP53, TP53BP1, TP53BP2, TP63, TPT1, TRADD, TRAF1, TRAF2, TRAF3IP2, TRAF6, TRIM23, TRIM24, TRIM29, TRIM31, TRIM42, TRIM54, TRIOBP, TRIP10, TRIP4, TRIP6, TSC22D1, TSNAX, TTF1, TTF2, TWIST1, TXN, UBA52, UBC, UBE2D1, UBE2D3, UBE2E3, UBE2I, UBE2W, UBE3A, UBQLN1, UFD1, USF2, USP15, USP22, USP7, VIM, VPS28, VPS39, VRK1, WAS, WDFY3, WDR33, WDR5, WIPF1, WIPF2, WNK1, WRN, WWOX, WWP1, WWP2, XPO1, XRCC6, YAP1, YWHAB, YWHAE, YWHAG, YWHAH, YWHAQ, YWHAZ, YY1, ZBED8, ZBTB11, ZBTB16, ZBTB2, ZBTB3, ZBTB44, ZBTB9, ZCCHC10, ZCCHC7, ZFPM2, ZHX1, ZNF107, ZNF24, ZNF250, ZNF281, ZNF407, ZNF417, ZNF557, ZNF572, ZNF587, ZNF655, ZNF8, ZNF829, ZNF92, ZNRD2, ZZZ3

Column: 12575_2025_268_MOESM4_ESM.xls-Sheet1-Therapeutic_targets_of_ZSG_against_UC
Genes (61): ABCB1, ABCC2, AR, BCL2, BCL2L1, CASP8, CCNA2, CCND1, CDK1, CDK2, CDK6, CDKN1A, CHEK1, CHEK2, CHUK, CSNK2A1, CSNK2B, CXCL8, E2F1, EGFR, ERBB2, ESR1, F2, FOS, GSK3B, HIF1A, HSP90AA1, HSPB1, IKBKB, IL10, IL6, IRF1, ITGB3, JAK1, MAPK1, MAPK14, MED1, NCOA1, NFKB1, NFKB2, NFKBIA, NOS2, PARP1, PPARD, PPARG, PRKAB2, PRKACA, PTPN1, RAC1, RAF1, RB1, RELA, RNASE1, RUVBL2, STAT1, SULT1E1, SULT2A1, SYK, TNF, TP53, YWHAE
